Paper: PMC9807588
Gene lists read by software from the paper's tables and supplementary files (Rummagene). Names were converted to human gene symbols, whatever the organism studied; row order is not kept.

Column: 41698_2022_342_MOESM1_ESM.docx-0-GERMLINE_MSK-IMPACT_90-GENE_VERSION
Caption: patients could identify individuals with hereditary predisposition, we analyzed matched tumor-germline sequencing results from **1**  Supplementary Data Files
Genes (90): ALK, APC, ATM, BAP1, BARD1, BLM, BMPR1A, BRCA1, BRCA2, BRIP1, CDC73, CDH1, CDK4, CDKN2A, CEBPA, CHEK2, CTR9, DICER1, EGFR, EPCAM, ERBB2, ERCC3, ETV6, FANCA, FANCC, FH, FLCN, GATA2, GREM1, HOXB13, HRAS, KIT, KRAS, LZTR1, MAX, MEN1, MET, MITF, MLH1, MSH2, MSH3, MSH6, MUTYH, NBN, NF1, NF2, NRAS, NTHL1, PALB2, PAX5, PDGFRA, PHOX2B, PMS2, POLD1, POLE, PTCH1, PTEN, RAD51, RAD51B, RAD51C, RAD51D, RB1, RECQL, REST, RET, RTEL1, RUNX1, SDHA, SDHAF2, SDHB, SDHC, SDHD, SMAD3, SMAD4, SMARCA4, SMARCB1, SMARCE1, STK11, SUFU, TERT, TGFBR1, TGFBR2, TMEM127, TP53, TRIP13, TSC1, TSC2, VHL, WT1, YAP1

Column: 41698_2022_342_MOESM1_ESM.docx-0-GERMLINE_MSK-IMPACT_88-GENE_VERSION
Caption: patients could identify individuals with hereditary predisposition, we analyzed matched tumor-germline sequencing results from **1**  Supplementary Data Files
Genes (88): ABRAXAS1, ALK, APC, ATM, BAP1, BARD1, BLM, BMPR1A, BRCA1, BRCA2, BRIP1, CDC73, CDH1, CDK4, CDKN2A, CEBPA, CHEK2, DICER1, EGFR, EPCAM, ERBB2, ERCC3, ETV6, FANCA, FANCC, FH, FLCN, GATA2, HOXB13, HRAS, KIT, KRAS, MAX, MEN1, MET, MITF, MLH1, MRE11, MSH2, MSH3, MSH6, MUTYH, NBN, NF1, NF2, NRAS, NTHL1, PALB2, PAX5, PDGFRA, PHOX2B, PMS2, POLD1, POLE, PTCH1, PTEN, RAD50, RAD51, RAD51B, RAD51C, RAD51D, RB1, RECQL, RECQL4, RET, RTEL1, RUNX1, SDHA, SDHAF2, SDHB, SDHC, SDHD, SMAD3, SMAD4, SMARCA4, SMARCB1, STK11, SUFU, TERT, TGFBR1, TGFBR2, TMEM127, TP53, TSC1, TSC2, VHL, WT1, YAP1

Column: 41698_2022_342_MOESM1_ESM.docx-0-GERMLINE_MSK-IMPACT_76-GENE_VERSION
Caption: patients could identify individuals with hereditary predisposition, we analyzed matched tumor-germline sequencing results from **1**  Supplementary Data Files
Genes (76): ABRAXAS1, ALK, APC, ATM, BAP1, BARD1, BLM, BMPR1A, BRCA1, BRCA2, BRIP1, CDH1, CDK4, CDKN2A, CHEK2, DICER1, EGFR, EPCAM, FH, FLCN, GATA2, HRAS, JAK2, KIT, KRAS, MAX, MEN1, MET, MITF, MLH1, MRE11, MSH2, MSH6, MUTYH, NBN, NF1, NF2, NRAS, PALB2, PAX5, PDGFRA, PHOX2B, PMS2, POLE, PTCH1, PTEN, RAD50, RAD51, RAD51B, RAD51C, RAD51D, RB1, RECQL4, RET, RTEL1, RUNX1, SDHA, SDHAF2, SDHB, SDHC, SDHD, SMAD3, SMAD4, SMARCA4, SMARCB1, STK11, SUFU, TERT, TGFBR1, TGFBR2, TMEM127, TP53, TSC1, TSC2, VHL, WT1

Column: 41698_2022_342_MOESM1_ESM.docx-1-Germline_gene
Caption: patients could identify individuals with hereditary predisposition, we analyzed matched tumor-germline sequencing results from **1**  Supplementary Data Files
Genes (11): APC, BRCA2, KIT, MLH1, MUTYH, NF1, RECQL, SDHA, SDHB, SDHC, TP53

Column: 41698_2022_342_MOESM1_ESM.docx-1-Somatic_driver_gene
Caption: patients could identify individuals with hereditary predisposition, we analyzed matched tumor-germline sequencing results from **1**  Supplementary Data Files
Genes (5): BRAF, KIT, NF1, PDGFRA, SDHA
